Paper: PMC11631732
Gene lists read by software from the paper's tables and supplementary files (Rummagene). Names were converted to human gene symbols, whatever the organism studied; row order is not kept.

Column: Table1.xlsx-Supplementary_Table_2-Unnamed_1
Genes (5): PECAM1, COL1A1, MS4A1, CD3D, EPCAM
